Gene lists read by software from the paper's tables and supplementary files (Rummagene). Names were converted to human gene symbols, whatever the organism studied; row order is not kept.

Genes (50): AGK, BFSP1, BFSP2, CHMP4B, COL4A1, CRYAA, CRYAB, CRYBA1, CRYBA4, CRYBB1, CRYBB2, CRYBB3, CRYGA, CRYGB, CRYGC, CRYGD, CRYGS, EFNA5, EPHA2, EYA1, FOXE3, FTL, FYCO1, GALE, GALK1, GCNT2, GJA1, GJA3, GJA8, HSF4, LIM2, MAF, MIP, NECTIN3, NHS, NRCAM, NSDHL, PAX6, PCBD1, PITX2, PITX3, SIX5, SORD, SOX1, SOX2, SPARC, TDRD7, TMEM114, VIM, VSX2
Column: 13104_2016_1890_MOESM1_ESM.docx-0-Name

Paper: PMC4750205
